Paper: PMC8223271
Gene lists read by software from the paper's tables and supplementary files (Rummagene). Names were converted to human gene symbols, whatever the organism studied; row order is not kept.

Column: 13104_2021_5657_MOESM5_ESM.xlsx-Table_S2-Gene
Caption: within the range between the top score and the top score–1 SD (Additional file **5**)  Additional file 5: Table S1. Clustering of the 768 most active host genes based on their expression during VACV infection. Relative expression values at each p.i. time point are normalized to the highest value for a given gene. Genes that were most characteristic of each cluster are highlighted in gray
Genes (688): ABCB1, ACAT1, ACTG1, ACTN1, AFG3L2, AKR1B1, ALDH7A1, ALDOA, ALKBH7, ANAPC11, ANKRD17, ANKRD26, ANXA1, ANXA11, ANXA2, ANXA4, ANXA5, AP1S1, AP2M1, APLP2, ARF5, ARID4B, ARPC2, ATP2B1, ATP5F1A, ATP5F1B, ATP5F1C, ATP5F1D, ATP5F1E, ATP5MC2, ATP5MC3, ATP5ME, ATP5MG, ATP5MK, ATP5PB, ATP5PD, ATP5PF, ATP5PO, ATP6V0B, ATP6V0C, ATP6V0E1, ATP6V1F, ATP6V1G1, B2M, BCAP31, BEX1, BEX2, BEX3, BLOC1S1, BMAL2, BMS1, BRD2, BRK1, BSG, BTG3, C1D, C1QBP, CACYBP, CALM1, CALM2, CALR, CALU, CAMTA1, CANX, CAP1, CAPG, CAPN2, CAPZA2, CAPZB, CAST, CCDC142, CCDC50, CCDC90B, CCN1, CCN2, CCNG1, CCNH, CCNI, CCT2, CCT4, CCT5, CCT6A, CCT7, CCT8, CD151, CD59, CD63, CD81, CD9, CDC42, CDK4, CEBPZ, CEP290, CFDP1, CHCHD10, CHCHD2, CHD4, CHMP2A, CIB1, CISD2, CLIC1, CLIC4, CLIP1, CLNS1A, CLU, CNBP, COL18A1, COL4A1, COL4A2, COL8A1, COMMD6, COP1, COPB1, COPE, CORO1B, COXFA4, CSRP1, CST3, CTSD, CTSL, CUL3, CUTA, CWC15, CXCL14, CXCL3, CXCL8, DBI, DCBLD2, DCDC2, DDOST, DDRGK1, DDX1, DDX39B, DDX3Y, DDX5, DENR, DHRS7, DNAJA1, DPM1, DPY30, DST, DSTN, DYNC1I2, DYNLRB1, DYNLT1, DYNLT2B, EDF1, EEF1A1, EEF1B2, EEF1D, EEF1G, EEF2, EIF1, EIF2S1, EIF2S2, EIF3A, EIF3D, EIF3E, EIF3G, EIF3H, EIF3K, EIF3M, EIF4A1, EIF4G1, EIF4G2, EIF5, EIF5B, EIF6, ELOB, ELOC, EMC7, ENO1, ENY2, EPCAM, EPS8, ERGIC3, ERH, ERP29, ESD, ESF1, ETFA, EXOSC9, EXT1, EZR, FAM162A, FAM204A, FAU, FBL, FHL2, FIS1, FKBP1A, FMR1, FN1, FSTL1, FTL, FTSJ3, FUS, GABARAP, GABARAPL2, GAPDH, GHITM, GINM1, GLRX, GLRX3, GNAS, GNG10, GPAA1, GPX4, GRN, GSN, GSTP1, GTF2A1, GTF2B, GTF3C6, H3-3B, HAVCR1, HBEGF, HCFC1R1, HDAC2, HEXB, HINT1, HMGB2, HMGN1, HNRNPA1, HNRNPA3, HNRNPC, HNRNPDL, HNRNPL, HNRNPM, HNRNPU, HSBP1, HSD17B10, HSDL2, HSP90AA1, HSP90AB1, HSP90B1, HSPA5, HSPA8, HSPA9, HSPD1, HTRA1, HYPK, IER3, IFI27L2, IGFBP3, IGFBP5, IGFBP6, IGFBP7, IK, ISCU, ITGA6, ITGB1, ITM2B, IWS1, JAK1, JPT1, KATNA1, KDELR1, KIF3A, KIF5B, KISS1, KRT7, KTN1, KYAT3, LACTB, LAMB1, LAMP1, LAMTOR1, LAMTOR2, LAMTOR5, LAPTM4A, LARP7, LGALS1, LGALS3, LGMN, LIMD2, LMAN2, LMCD1, LOXL1, LRPAP1, LRPPRC, LTV1, MACF1, MAP4K4, MATR3, MCUR1, MDH1, MGLL, MGST3, MICOS10, MICU2, MIER1, MIF, MLF2, MMP7, MNS1, MPHOSPH10, MPHOSPH6, MRPL12, MRPL15, MRPL2, MRPL23, MRPL33, MRPL40, MRPL51, MRPS15, MRPS21, MSL3, MTCH2, MTPN, MYL12A, MYL12B, MYL6, MYO5A, NAP1L1, NARS1, NDFIP1, NDFIP2, NDUFA1, NDUFA11, NDUFA12, NDUFA13, NDUFA3, NDUFA5, NDUFA7, NDUFA8, NDUFAF3, NDUFB1, NDUFB10, NDUFB2, NDUFB3, NDUFB4, NDUFB6, NDUFB7, NDUFB8, NDUFB9, NDUFC1, NDUFC2, NDUFS1, NDUFS8, NDUFV2, NFKBIA, NGF, NME1, NME2, NOP10, NOP56, NOP58, NPC2, NPM1, NRP1, NSA2, NUCKS1, NUCLEOLIN, NUDC, NUF2, NUTF2, OAZ1, OCIAD2, OLA1, OPTN, OST4, P4HA2, P4HB, PA2G4, PABPC1, PAPOLA, PARK7, PBDC1, PCBD1, PCBP2, PCM1, PDAP1, PDCD10, PDCD5, PDIA3, PDIA4, PDIA6, PDLIM4, PEBP1, PET100, PFN1, PFN2, PGK1, PGLS, PHB1, PHLDA2, PIK3C3, PITPNB, PITRM1, PLAAT3, PLAUR, PLK2, PMPCB, POLR2F, POLR2L, POMP, PON2, PPA1, PPARG, PPDPF, PPIA, PPIG, PPIL4, PPM1G, PPP1R12A, PPP2R3C, PRC1, PRDX1, PRDX2, PRDX4, PRDX6, PRELID1, PRPF40A, PSAP, PSENEN, PSMA1, PSMA2, PSMA3, PSMA4, PSMA5, PSMA6, PSMA7, PSMB1, PSMB10, PSMB2, PSMB4, PSMB5, PSMB6, PSMB7, PSMC2, PSMD14, PSMD6, PSMD7, PSMD8, PSME1, PTGES3, PTPMT1, PTTG1IP, R3HDM1, RAB11A, RAB13, RAB2A, RAB5C, RACK1, RAD21, RAN, RANBP1, RBP1, RCN1, RDX, REEP5, REXO2, RHEB, RHOA, RHOC, RNASEK, RNF181, RNF7, ROMO1, RPAP3, RPL10, RPL10A, RPL11, RPL12, RPL13, RPL13A, RPL14, RPL15, RPL17, RPL18A, RPL19, RPL21, RPL22L1, RPL23, RPL24, RPL26, RPL27, RPL27A, RPL28, RPL29, RPL30, RPL31, RPL32, RPL34, RPL35, RPL35A, RPL36, RPL36AL, RPL37, RPL37A, RPL38, RPL4, RPL5, RPL7, RPL8, RPL9, RPLP0, RPLP1, RPLP2, RPN1, RPN2, RPS10, RPS11, RPS12, RPS13, RPS14, RPS15, RPS16, RPS18, RPS19, RPS2, RPS20, RPS21, RPS23, RPS25, RPS27, RPS27A, RPS27L, RPS28, RPS29, RPS3, RPS5, RPS6, RPS7, RPS8, RPS9, RPSA, RTN4, RUVBL1, RWDD1, S100A10, S100A11, S100A13, S100A16, S100A2, S100A6, SAP18, SAT1, SBDS, SCG5, SDF2L1, SEC11C, SEC61B, SEC61G, SEC62, SEC63, SELENOS, SEMA3A, SEPTIN7, SERBP1, SERF2, SERPINH1, SERPINI1, SF3B1, SF3B6, SFPQ, SH3BGRL, SH3BGRL3, SIVA1, SKIC8, SKP1, SLC25A3, SLC25A4, SLC25A5, SLC25A6, SLC35B1, SLC75A1, SLIRP, SMARCA5, SMC3, SMC4, SMC6, SMDT1, SMIM7, SMS, SNRPA1, SNRPB, SNRPB2, SNRPD1, SNRPD2, SNRPD3, SNRPG, SPCS1, SPINT2, SPP1, SQSTM1, SRP14, SRSF11, SRSF3, SRSF5, SSB, SSR2, SSR4, STAT1, STRBP, SUB1, SUCLG1, SUMO2, SYF2, SYNCRIP, SYTL2, TAF10, TAGLN, TAGLN2, TALDO1, TAX1BP1, TCP1, TES, TEX9, TGFB2, THOC7, TIMP1, TM4SF1, TMED9, TMEM147, TMEM14C, TMEM219, TMEM258, TMEM40, TMEM50A, TMEM50B, TMEM59, TMEM98, TMSB10, TMSB15B, TMSB4X, TNFRSF12A, TNIP1, TOMM20, TOMM6, TOMM7, TOP2A, TPI1, TPM1, TPM3, TPM4, TPR, TPT1, TRIM28, TRMT112, TSPAN2, TSPAN3, TUBA1A, TUBA1B, TUBB, TUBB6, TUFM, TXN, TXNDC17, TXNIP, TYMS, U2AF1, UBA5, UBA52, UBC, UBE2D2, UBE2D3, UBE2V1, UBL5, UCHL1, UFL1, UGCG, UGGT2, URI1, USP47, UXT, VAMP5, VDAC1, VDAC2, VIM, VPS28, WASHC4, WDR83OS, XRCC5, XRCC6, YBX1, YTHDF2, YWHAB, YWHAE, YWHAQ, YWHAZ, ZC3H10, ZCRB1, ZMAT2, ZMYND11, ZMYND8, ZNF706

Column: 13104_2021_Article_5657.nxml--GENE
Caption: aligned to the host genome were associated with host genes according to the C. sabeus_**1**  List of the highly expressed housekeeping genesRPS18UBL5RPL27RPS7EEF1A1TPM1CST3RPL5MYL12BATP5A1RPL23LOC103217585RPS5RPL27ARPL17RPS14
Genes (15): ATP5F1A, CST3, EEF1A1, MYL12B, RPL17, RPL23, RPL27, RPL27A, RPL5, RPS14, RPS18, RPS5, RPS7, TPM1, UBL5
